Source: Rummagene, which extracts columns of genes from supplementary tables. Genes are given as human symbols even where the study used another organism, and not in the table's order.

Genes (800): ALG13, GLRX, SMURF2, ADAM19, PRELID3B, MED24, DNAJC3, HNRNPDL, PPP3R1, FAM110C, CREB5, ARHGAP25, SLC7A1, NAV3, PGF, DKK1, SGTB, MANF, UBALD2, CXCL2, ST3GAL6, SERPIND1, CCDC69, UPP1, CDA, TNFAIP3, AP1S2, GRPEL2, ZFP69B, AGO2, CDKN2B, KLHDC10, RAB11FIP1, RPS6KA3, GNA15, PAG1, FRY, IRAK2, ARHGAP26, BCAN, IL33R, SNRK, RAB3B, ZNF280D, TES, MACF1, MYADM, CD55, SAMD8, MYO10, RNF14, SMARCA2, MMP1, HSD11B1, SLC4A7, MBOAT2, CREB3L2, C1GALT1, CCDC50, SLC2A3, TMEM39A, PPP1R15A, KCNK1, NT5E, OSBPL6, AFDN, WARS1, TUBE1, COL13A1, ESCO1, ENC1, COQ10B, PLEKHM1, NRG1, TGFA, EIF2B2, VEPH1, TMEFF1, TMED5, SLMAP, FOSL1, RASAL2, ELL2, CDYL, FERMT1, LRP12, SLC6A15, GTPBP10, SPRY4, RAP2B, EIF5, ANKRD11, SPHK1, DDIT3, CEP170, IL21R, CDC23, YRDC, KLF5, MXD1, TFPI, CDCP1, TWIST2, ARAF, DOCK5, CARS1, PYGB, KIF3C, MICU3, BMP2, CLIP4, STRN, ACOXL, HINT3, PLD5, ISL2, KRT6B, TLR4, RBMS2, COL11A1, RGS2, OSBPL8, PTGER4, DLC1, TPM4, FUT3, NIN, ELOVL7, SGK1, FOXD1, KLHL42, SEC14L1, LACTB, CBL, LCP1, SACK1A, ZNF710, SEC23B, HECW2, CCDC59, SMOX, GOLT1B, ARHGAP18, LGALS8, GRB10, CTH, VLDLR, NLRP1, HOXB2, AIG1, DMTF1, PRSS3, IL1R2, SLC67A2, EPB41L5, WWTR1, EPN2, PTGS2, NCF2, INF2, IL18R1, KLF13, MSX1, UBE2J1, CDC27, TOX2, IL6ST, TRMT11, GFPT1, IRS2, CXCL1, CEMIP, SAR1A, PDE2A, GLS, NOSTRIN, STARD4, ARSJ, TM4SF1, UGGT2, RIGI, POMP, CPEB4, AKT3, PODXL, SLC7A11, CITED4, FOXP1, TMEM87B, TCN1, TIMP1, ALOXE3, RNF217, ARHGAP27, TSPAN5, CCSER2, THBD, TPBG, LY96, TRIB3, DUSP6, TAF13, PIP4P2, SOS2, KLHL21, PPP3CC, KDM7A, LRATD2, FBLIM1, GTPBP2, HSPA9, ZFAND1, PDE4D, CCNYL1, CSF3, RTTN, NET1, RAB39B, LMO4, ARPC5L, BMP6, CCL20, EMP1, TOM1L1, AFF4, PPARD, MBD1, IL37, RNF125, PLOD2, POU2F2, MAOA, LAMB3, ACAP2, SPTLC2, BHLHE40, CHAC1, DCBLD2, ANTXR2, BCAR3, SLIT2, TRIB1, NLRP3, CEBPG, STYK1, ITPRID2, ANGPTL4, JAG1, FLNB, HEMK2, VRK2, SPAG1, SEL1L, SLC13A3, FUT1, IRF2BP2, HPSE, GAN, LPGAT1, KLF6, SLC25A33, PMAIP1, CSGALNACT2, DAP, ITPRIPL2, LETM2, SESN2, ALS2, STC2, EXOSC4, B3GNT2, LHFPL2, PRELID3A, RTCA, PIM1, SH2D2A, HMGCS1, CCN2, CUL1, TMEM154, NAGS, UBXN7, HOMER1, SNX16, DDX59, IL11, PLK3, RGS17, PDK1, LRRC8A, EHD4, RBMS1, TGDS, MANSC1, RNASE7, NCEH1, CRCT1, DHRS9, PHC2, CD44, INO80D, WDR35, LARP1B, SPRED1, PEAR1, MCL1, MLX, TMEM170A, GK3, PLCB4, NLK, GCH1, GPCPD1, ZNF555, WIPI1, EIF5A2, MMP10, NFAT5, TMEM182, MAP3K9, ST3GAL1, OSTM1, PITPNC1, ACER3, PSAT1, DOK7, SSH1, HOXB9, IFFO1, ZNF805, FKBP1A, PACC1, PPM1A, LTN1, USP32, VIM, MAFF, LARP6, FGD6, VNN1, E2F7, TOP1, AGFG1, MARK3, FAM114A1, ZBTB38, STX1A, DUSP4, USP25, ERO1B, SGMS2, ASB1, TMOD3, SPRY2, TFB1M, ID1, CSNK1E, HS3ST2, APBB2, LYAR, UAP1, RABGGTB, ZNF165, TNFRSF10A, BIK, FOXQ1, MINDY2, GDF15, IL1A, TRIM36, DUSP1, MMP13, CPM, BMAL2, RTN2, AP1AR, COL22A1, HIC1, RBCK1, TBX3, IL24, IL1B, AMPD3, CXCL8, PKP1, CHD2, EIF2AK4, VARS2, DLGAP4, PRDM1, THRAP3, USP36, VEGFA, OSMR, SPTLC1, PVR, ZSWIM6, MREG, ADAM8, CYB5R2, PYROXD1, SLCO4A1, SEC24A, IBTK, KCNG1, PCK2, MMP3, FRMD4A, SASH1, SLFN5, MAP4K4, SLC33A1, AADAC, PPARA, PHC3, CCNA1, CCNG2, XBP1, SH2D3A, JUN, MMP14, MCFD2, FZD8, RIOK3, CLMP, WWC2, AKAP12, PLXNA2, PTAFR, ITGA5, IL7R, SH3KBP1, SYNJ2, ITGB1, FICD, DOCK4, DNMBP, VPS37A, TMED7, BTBD7, XIAP, HK2, SYT1, CSRNP1, ZC3H6, TAF1A, WDFY3, SH2B3, BACH1, SLC16A4, STK17B, CDC42BPA, PLAA, IMPA1, SLC38A1, ASAH2B, CLDN12, QKI, BCAP29, TACC1, MAP1B, B3GALNT1, NABP1, CNST, ERRFI1, JMJD1C, CSRP1, SCG5, ITPRIP, SLC35G2, PPFIBP1, PLEK2, CCDC93, AP3D1, MAP9, PDLIM5, BMP2K, KBTBD2, HSD17B2, LONRF1, STEAP1, TMEM125, RASA3, ANO1, BCL2L1, INPP4B, CEACAM1, DUSP3, ATP11A, LAMC2, NPC1, MYEOV, CHIC2, ACVR1, BIRC3, FAM76B, PTHLH, TAGLN3, GEM, MICAL2, N4BP2, IL13RA2, FOS, KCNN4, EGR3, FBXO28, GARRE1, MAP2K1, VEZT, FST, GABPB1, SLC25A37, GFPT2, SINHCAF, BPGM, EHD1, AVL9, KRT34, ICAM1, OSGIN2, BTG1, SMAGP, PTGES, ACBD3, KLF12, RASSF3, COL6A3, LUZP1, NUP58, CASP4, TAF5L, AIFM2, SREK1IP1, LRP8, SAT1, PGM3, RGS10, ASNS, IER2, SDF2L1, GJB3, ZNF697, SEMA7A, GNE, BCL10, LRRFIP1, TBC1D20, APOBEC3G, EPRS1, DOCK1, OSBP2, RNASEH1, SH3RF3, FMNL2, SERPINB2, ETV5, PTPN1, ETS1, GK, ITGA6, SNX9, TMCC3, CD274, EREG, INPP5A, MYEF2, ADAM12, BLZF1, UHMK1, FNDC3B, SCEL, BCL2A1, DNAJB9, LRRC8C, PARD6B, THSD4, IGF2R, DDX10, RFFL, GMFB, DESI2, MPHOSPH8, SPTBN1, PLAUR, STAMBPL1, POLM, PSME4, PHLDA2, ODC1, CFLAR, INSC, FOXA2, AEN, DNAJB11, SPAG9, TBL1X, PTPN12, DNAJC10, PTX3, MBP, CDC42EP2, GPT2, CSF2, BICD1, SLC22A15, HEY1, TNFRSF12A, IFRD1, CGGBP1, LCK, CDH11, SGPL1, PHLDA1, ZDHHC21, PIK3CD, PPP1R2, SPDEF, CYTH2, ITSN2, EDEM1, EGR1, PAPPA2, WASL, FERMT2, ROBO4, SELENOI, ARHGAP24, IER3, ZNF598, ATP13A3, S100A6, ZFAND2A, ANXA3, CPEB2, ASPH, MCPH1, TAGLN, FOXL1, BLID, RAC2, NFKBIZ, TFPI2, MAFK, SELENOS, NOL9, YIPF6, TRIOBP, ATOSB, POLR3D, TIAM2, PDLIM2, LPIN2, TMEM200A, NPAS2, BOD1L1, LPAR1, PPFIA1, FOLR3, DAPP1, USP53, SERPINB1, LIPG, LIF, HDAC9, XDH, SPOPL, TMC7, RPGR, RLIM, ABCG1, PLAU, RAB12, GJB5, GOLGA3, FRMD4B, ZFP36L1, MED8, SH3TC2, HIBADH, SOCS1, SNX10, SENP5, GABBR2, NR3C2, HSPA5, PNPLA8, SEMA4B, ARHGAP21, SPSB1, LMO7, HSP90B1, GSAP, AREG, FSIP1, SERPINB8, STK17A, ATP11B, TGM2, SPATS2, ANXA2, AMIGO2, VEGFC, DYNC1H1, CNIH3, ARL5B, MPP4, IL1RAPL1, B4GALT6, SDCBP2, PLAT, QSOX1, RNF6, DAB2, ARG2, ULBP2, RAB22A, UBE2W, DSCAM, G0S2, NDE1, L1CAM, FN1, SOX9, MPRIP, METRNL, MIDN, DUSP5, RASA2, CDK17, MGLL, AHCTF1, CCN1, SPIRE1, RBM33, SDR16C5, FAM107B, NFIL3, FOXC2, HSPA13, HPCAL1, TNFRSF19, RAPH1, PANK2, ANXA10, RALA, SLC20A1, ELK3, ITCH, ISG20, SEC24D, PAPSS2, UVRAG, FAM20C, ARMC8, CAPRIN2, ANKHD1, PPP4R4, CLIC4, SLC25A32, LDLR, CXCL3, NDEL1, DNAJC6, SEMA3A, IL1RAP, DVL1, EPHA2, RRAS2, LPIN1, RASSF8, HS3ST1, IL23A, ITGA2, HBEGF, MFSD2A, RNMT, TMEM33, TTBK2, USP12, NAPG, KCTD12, HMGA2, SSR3, TNFSF15, SKIL, RNF19B, TRIM8, MINDY3, ARHGEF2, CD59, ADAMTS6, CMTR2, HERPUD1, LAMA3, ERO1A, SAMD4A, RAPGEF3, CA13, INPP1, INHBA
Column: 41467_2018_4572_MOESM7_ESM.xlsx-up_in_DOX_Terms_with_Genes-Unnamed_6
Caption: this, we leveraged a non-transformed, immortalized, human primary bronchial epithelial cell line (HBEC; hTert, CDK**4**)  Supplementary Data 4

Genes (885): TMEM38A, TMEM139, SIAE, SYNE2, SIRPA, TCEA2, PAIP2B, BARD1, TIMP3, CDCA3, HSD17B8, TRIM6, FOSL2, KNL1, MDH1, EPM2AIP1, TXNIP, NAA40, SUV39H1, CDC7, RPA2, CENPU, CPSF6, CCDC88C, ADCY9, BTN3A3, MPHOSPH9, SNX33, RXRA, TMEM80, MCM4, MYBL1, GMNN, ST6GALNAC5, BRD3OS, MED28, TCF3, PCNA, CFAP251, SCD5, PIK3R3, TMEM138, AKR1C1, DPYSL3, NEBL, TDP1, LRPAP1, ANTXR1, CDC25B, OPN3, HIP1, CDC6, MCM6, PLXDC2, MMP24, SNTB2, BRD8, FKBP5, TP53INP1, VAPA, ICAM4, ARID1A, G3BP1, GSTA4, MR1, BICD1, PITPNM3, SLC22A5, GRHL2, MOB3B, NAA38, NAP1L5, ANKRD10, IFNE, SLC47A2, NEFL, TOP2A, KCNS3, DDX11, CEBPD, PLSCR4, SSBP2, PIN4, ALG6, TAF9B, TRIM68, DTX3L, VANGL1, HADH, TGFBR3, RAVER2, ATP2A2, BRIP1, ARRDC4, EXO1, CDT1, FGFR3, KIF20A, ALDH3A1, PSMB9, AP3S2, RBM8A, PTCH1, DSCC1, ANAPC7, TMEM143, DLL1, ZNF207, NLGN4X, ACTR3B, BCAM, EML6, DBT, HCAR3, ZFHX4, BANF1, BTG2, NUSAP1, VSIG10L, FZD5, NEK6, CDKN3, SLIT3, NASP, CLU, SESN3, DEPDC7, TPRG1, TK1, PRP4K, AGFG1, ZNF608, CDCA8, CYB561A3, LUC7L2, IKZF2, ESPL1, SLC46A1, ZNF658, MCM7, ZNF404, TMEM14A, FAM111A, CENPM, SCPEP1, RBL1, NQO1, TUBD1, TMEM109, IGFBP2, DPY19L4, KRT80, FILIP1L, H2BC12L, MAT2A, CTSO, PSMD11, SLC26A2, KLHL13, SERPINF1, IFITM1, GINS2, COX7B, KIF20B, RCBTB2, IRAK3, POLI, ADSS1, SERPINB13, RBM14, VAMP1, TMSB15B, UPF3B, MTR, DGCR8, CCDC146, MRTFA, SLC1A3, CCHCR1, TIMELESS, HSPA4L, U2SURP, KLRC3, CPA4, COL18A1, RBM4B, GEN1, IFIT2, PIK3IP1, DYNC2I2, GALNT5, KITLG, NDRG4, SH3RF2, DMD, RHOBTB2, ZNF551, GBP6, CAMK2D, GM2A, REL, FANK1, SREK1, TACSTD2, HMCN1, GPR87, ITGB8, BCL2L11, CYFIP2, KRT14, ZNF367, PTPRK, KIF22, TRIM45, SNX1, EYA2, DBP, NFATC3, BCL11A, PRPF40A, CENPF, PPP1R3E, PSRC1, SULT1A1, ARRB2, PPM1L, TM7SF3, HMGN3, TMT1A, HSD17B3, USP31, WDR20, RAB7B, TCF4, FN3KRP, CKAP2, RHOD, VIPR1, WDR76, GINS3, RNASEH2C, MMP2, ADD3, SERTAD4, POLD3, SULT1E1, PXMP4, DSN1, ARID5B, CEP68, RAB30, NFIA, ABLIM1, IGSF3, MXD4, RIMS2, DUT, POLE2, KRT5, BACE1, HAUS8, IFIT1, ENAH, TEAD2, YY1, DNAJB4, SPC25, LEPROT, CEBPA, AKR1C3, ARL5B, ITGB3BP, RBMS3, OLFML2A, SGO2, MID1, AURKB, POLH, RBBP4, KLHDC8B, CTSV, CDCA7, OSR2, PLK2, NDST1, RECK, RIPK4, BRCA1, WWOX, RCC2, CARHSP1, SLC15A2, SRSF6, IRS1, HELZ, SF3A3, SCLY, CNTNAP2, DNM3, ZNF789, KIF11, FBXO15, CTDSPL, FXYD3, CTSD, TMEM237, ATAD2, SKA2, MYLIP, MEIS1, HDLBP, EVL, KLK5, CDKN2C, MAP2K6, IFIT3, SPIDR, SLC38A10, THBS2, POLA1, TNFRSF21, SUOX, ZNF738, EZH2, FKBP7, RCSD1, RHOB, ILF3, NDUFC1, CLDN1, SPECC1, CXADR, ARB2A, MCM3, CAVIN2, GRHL1, SLC2A12, UBE2H, GOPC, HCFC1R1, CYP1B1, DIP2C, PLAGL1, PIK3C3, BBS1, SPATS2L, DNA2, INPP5D, TREM2, CFAP263, FNIP2, ECPAS, TCFL5, RAD1, AJUBA, MAP7D2, CCNF, SRD5A1, RAB27B, PASK, ZNF493, ABHD14B, ZC4H2, DHTKD1, APOD, CCNE2, PARP14, ZNF862, MPZL2, SF3B4, IMPA2, CELSR1, COL7A1, RAP1A, PGAP1, TGFB2, PPP4R3B, EFEMP1, GSTM4, GPRASP2, FEN1, NRM, CROCC, PCDH9, TBCK, TMEM107, GRHL3, SEC14L2, PSMG4, IL6R, SMUG1, SNN, ID3, UBE2L6, CTSH, GRTP1, NUPR1, ZNF503, SOX2, UPK1B, ANAPC2, PXYLP1, CDKN1C, POLA2, TMEM129, SLC29A3, PARP9, WEE1, PDPN, PANK1, SKP2, CASZ1, HAUS5, GRAMD2A, HSPA2, VWA5A, LRP4, HELLS, DIDO1, FZD1, LIG1, FOXN3, DCBLD1, CXXC4, MCM10, H1-2, SEMA3C, FBXO9, FZD10, CCBE1, CLCA2, GABRE, TRAFD1, TSPAN7, WDHD1, CXCL14, MLLT6, TNFSF10, FAABTP, XRCC5, CA11, MOV10, BRCA2, PIK3C2B, CEP126, NCAPD2, ALDH7A1, VMA22, UNG, TIA1, CYP39A1, MMD, ERI3, CITED2, STON2, EPSTI1, RAB3IP, H2AC6, STARD5, DIS3L, C1RL, SYNPO, DGCR2, SYTL1, S100A8, ST6GALNAC2, CNTLN, CDC25C, ELOVL6, NMU, CD86, KLHL24, MPZL1, EMP2, SLC27A3, TPX2, ARHGAP5, NANOS1, RBM4, PTGER2, KCNJ2, LPAR6, IFT70A, ASF1B, ADGRA3, FAT4, DCAF8, KRT16, CPE, MPP7, FGF1, CHAF1A, FGFR2, FUBP1, WBP11, PDE5A, ZNF286A, PML, GALNT10, MSH6, XPC, ALDH3B2, CLMN, PRKCA, METTL21A, TCF7L1, MARK1, FZD2, EFNA4, TXNDC16, ZSCAN31, TMC4, DDX6, PNPO, WDR6, SSBP3, SACK1D, TRPS1, BRMS1L, H2BC12, PPP6R2, IL1RN, ALDH3A2, CASP2, ZNF556, ATP5IF1, TRIM22, RASSF10, TMEM79, TYMS, MTSS2, ADAMTS15, TIGD1, MYLK, RAD51, UBAP2L, PPP1R3C, MSRB1, FOXRED2, TTC32, MACROH2A2, MRFAP1L1, SCAF4, COL4A5, TFEB, VAPB, MTERF2, MGST1, PRKRA, ACKR3, NAGA, TEX9, LMNB1, FAM13A, DYNLT2B, EPN3, CBX6, KCTD1, TMTC3, GALNT2, CYP1A1, RPA1, FAM120C, GOLGB1, SAC3D1, MKI67, PPID, LFNG, FAM161A, MATN2, TRAPPC6A, SPTLC3, CA9, TUG1, TRAM2, MBNL3, HSF2BP, SDK2, TRIM52, MCAM, TLR3, STOX2, GPC1, KRT15, AGPS, CENPN, RBM43, CPS1, CXXC5, NEMP1, RBM15, TUBA4A, DPP7, FLRT2, SPC24, RPL27A, MBD5, ATP23, CA2, ACSF2, ABHD4, TENT5A, CEL, MYH11, G6PD, ASPM, AKR1C2, PBLD, MBNL2, TRIM56, NBPF1, APOLD1, WDR91, DDB2, HMG20B, GGA2, SEPHS1, MEIS2, GLS2, BLNK, S1PR5, C1QTNF6, STAU2, GLI3, GINS1, EIF4A2, MYCL, SLC7A8, VSNL1, PRKX, CYBRD1, NAT1, CYB5D2, HR, FBRSL1, GTSE1, PDS5B, DHRS11, DHFR2, MANEAL, GPALPP1, MAP3K14, RAB26, LACTB2, SORBS2, SULF2, PIK3R2, FZD3, MARVELD2, FBXO32, DPYD, LAMA1, ENY2, TENM4, PADI3, GCLC, DIPK1A, SAP30L, CBX5, SATB1, PRSS12, FDXR, TERT, CBX2, UBR2, DYNLT2, IGSF9, UBE2L3, STRN, TMEM255A, LPCAT3, FOXO1, TMPO, SFRP1, MPP2, VPS13A, AAAS, TTC23, DTL, PEG10, ZWINT, FBXO2, NFIB, CD1D, IRAG2, ARL14, FIGN, MAP2, RHBDL2, CNKSR3, HEG1, CTSA, TSPYL4, STAT4, SLC35A4, CROT, CAT, OBSL1, IRF1, SLC35D1, ZNF618, EPPK1, FLOT1, PIR, MYH10, BRWD1, CEP43, ZNF362, TACC3, ORC1, AKR1B10, DTX4, GBP1, H2AX, CCDC137, KLHDC3, SLC22A23, KYNU, AMACR, TLL2, TENM2, JAG2, TYSND1, ADAMTS1, RFWD3, EHMT2, TNRC6A, CD302, ZNF436, EFHC1, MMP28, MCM5, CLTRN, PDPR, GSE1, IFI30, BIRC5, CTPS2, MAP3K2, H2BC5, EPHX1, HAS3, FNTB, HMGB3, VAV3, H3C10, PBXIP1, LGALS8, ZNF84, PRRG4, ZNF395, PEX11B, NRGN, VPS45, GNL1, NFYA, TENT5C, ZNF709, CCDC80, CALM3, RPS15A, MRTFB, SYK, HTRA1, MCM2, TMED4, CELSR2, FBXW2, TFDP2, KIF2C, HOGA1, TMTC4, UHRF1, EFNB3, MN1, JAKMIP2, NOTCH1, FAT2, ZMYM3, POLE3, E2F8, SLC1A1, ZHX1, ZNF346, PUS10, ZC3HAV1L, KRT17, LRATD1, ZMAT3, PGRMC2, RAB40B, MAF, CEP250, SYTL2, MAVS, PLD3, ABAT, PBX1, DSEL, PROM2, GASK1B, ABCC5, PCM1, COL5A2, BCL6, RAB11FIP4, ABHD15, TIPE1, CYP2U1, ZNF704, TRIM29, CSAD, NR2F2, NALCN, ZBTB44, EEF2K, CDCA2, RFC2, VCF2, RNPEP, NT5DC2, OIP5, SESN1, MTUS1, F2R, ZNF488, COL16A1, OGFRL1, CCDC77, RDM1, ZNF638, TIGD7, MECP2, DRC8, SLC44A3, ZNF652, IMMP1L, DST, PKIB, ETS2, HSPA1A, COL1A1, CSTF3, ZNF311, NAV1, APEX2, BAG1, FIGNL1, ALDH4A1, MEGF9, DIS3, RMI1, ARHGEF4, MIB2, NEURL1B, NISCH, CEP162, DNAJA1, TLE1, ABHD12, CCAR2, PCYOX1L, PRSS23, ADM, EIF4EBP2, TRIM16, SOX6, SLFN12, CDCA5, LIMK2, PALMD, CCDC14, TENT5B, CCDC18, H1-10, KLHL3, SH3PXD2B, USP37, ERBB3, GNAL, IRX2, ZC3HAV1, UBR7, SRGAP3, SCARA3
Column: 41467_2018_4572_MOESM7_ESM.xlsx-down_in_DOX_Terms_with_Genes-Gene_Symbol
Caption: this, we leveraged a non-transformed, immortalized, human primary bronchial epithelial cell line (HBEC; hTert, CDK**4**)  Supplementary Data 4

Genes (177): MEF2D, SELENBP1, SRP54, ZHX1, PRUNE1, MDM2, RPL30, TRAM1, HNRNPA2B1, FSCN1, GOLPH3L, SNAI2, RIT1, CPNE3, MPC2, ICA1, PRKACB, S100A4, HSPB6, TDRKH, MECOM, CBLB, HOXA1, ADIPOR1, CD46, C5orf34, CABLES1, SLC19A2, CTDSP2, ARL4A, URGCP, ZC3H11A, GSDMD, POGK, ZFAND2A, THEM4, SETDB1, INHBA, LATS1, MRPS30, ACP6, SLC35E3, CCNE2, TP63, ASPH, STK3, LASP1, GNAS, JRK, RAD21, FCGR2B, UBE2V2, IKBKB, ATP1A2, LMNA, RALA, TRIP13, ACOT1, FBXW7, SCIN, MBIP, OSGIN2, NUF2, MYBL2, TCEA2, COX19, YWHAZ, FOXO3, ZFTRAF1, CFL2, DPYS, RNF115, NR5A2, KRAS, DECR1, MAP2K6, GCK, GRB7, KRTCAP2, RMDN1, PTEN, DAB2, AVIL, ANKRD46, C5orf22, CWF19L2, PTK2, STK38L, CYP7B1, AKT3, SFRP4, MATN2, SP4, H2AZ2, NTRK3, S100A13, TNFSF4, CPT1A, ORMDL3, DYRK2, GSDME, PKLR, THRA, C19orf12, MYC, PCMTD1, NPY, S100A1, VAMP4, CNOT2, SOX13, ACVR1B, BUB1, TERT, ANLN, CDKN2C, GGCT, ZNF124, IGFBP4, PIK3CA, RECQL4, ARMC1, PRRX1, BMX, FMOD, NAPRT, SMAD4, OS9, LACTB2, CCNE1, UAP1, CHRM3, GATAD2B, MAPK6, FCRL1, KDELR2, SHC1, MYCL, MSTO1, DDR2, MSI2, ETS1, SNAPIN, IQGAP3, MAF1, SLA, BPNT2, WWOX, GPR161, CA13, HERPUD2, ENY2, WIPI2, TWIST1, TMEM64, DTL, SYT11, RASSF8, CASQ1, SELENOP, CRISPLD1, PI4KB, ZNF281, EGFR, MLLT11, TMEM106B, KLHL7, KRT23, ZBTB32, TRAPPC6B, MINDY1, LYPLA1, GSTM1, PHC3, WWP1, RIPK3, PEX19
Column: 41467_2018_4572_MOESM5_ESM.xlsx-Input-Unnamed_3
Caption: followed by transduction of non-metastatic murine lung cancer cells (393 P) derived from the KrasLA1/+;p53R17**2**  Supplementary Data 2

Genes (150): FSCN1, GPR161, SOX13, RASSF8, TDRKH, NTRK3, ARMC1, STK3, PTK2, GATAD2B, SNAPIN, THEM4, HNRNPA2B1, S100A1, FCRL1, POGK, MSTO1, ADIPOR1, CA13, RALA, RMDN1, MEF2D, CHRM3, URGCP, CD46, ORMDL3, MINDY1, MAF1, KDELR2, CYP7B1, ETS1, OSGIN2, ZC3H11A, MLLT11, THRA, JRK, TP63, TRIP13, C19orf12, DDR2, KRTCAP2, ANLN, HSPB6, GSDME, COX19, SP4, IGFBP4, RPL30, PTEN, LASP1, SELENOP, SMAD4, GRB7, ENY2, ACVR1B, WWP1, GNAS, ACOT1, EGFR, STK38L, ASPH, SHC1, DAB2, MYCL, MDM2, FMOD, BPNT2, ICA1, IQGAP3, TMEM64, PRRX1, RIPK3, CPNE3, H2AZ2, DECR1, C5orf22, PCMTD1, LATS1, CTDSP2, HOXA1, MAP2K6, MBIP, ZNF124, MSI2, KRT23, FOXO3, DTL, SYT11, NAPRT, PEX19, PRUNE1, RIT1, KRAS, SLC19A2, PIK3CA, TMEM106B, TWIST1, SFRP4, AKT3, TERT, CCNE1, SCIN, TNFSF4, RNF115, CFL2, INHBA, ANKRD46, FCGR2B, CASQ1, PKLR, WWOX, CPT1A, WIPI2, AVIL, CWF19L2, TCEA2, LACTB2, CCNE2, KLHL7, ZFAND2A, YWHAZ, LMNA, CABLES1, RAD21, CRISPLD1, MRPS30, GOLPH3L, NPY, PRKACB, ATP1A2, ZNF281, ZFTRAF1, DPYS, FBXW7, MATN2, RECQL4, TRAM1, ZBTB32, TRAPPC6B, SLC35E3, MYC, PI4KB, NR5A2, MECOM, BUB1, CBLB, MPC2, CDKN2C, MYBL2, C5orf34
Column: 41467_2018_4572_MOESM5_ESM.xlsx-BC_Reads-Unnamed_3; 41467_2018_4572_MOESM5_ESM.xlsx-SubQ_Lung_Enrichment-Unnamed_1
Caption: followed by transduction of non-metastatic murine lung cancer cells (393 P) derived from the KrasLA1/+;p53R17**2**  Supplementary Data 2

Genes (160): CYTH3, CPT1A, CTDSP2, CCNE1, PTK2, THRA, SP4, DECR1, MSTO1, ACP6, IQGAP3, BPNT2, RIT1, SELENBP1, LASP1, DDR2, ARMC1, SLC35E3, SHC1, STK3, MEF2D, FMOD, SYT11, ASPH, FCGR2B, ADIPOR1, MATN2, CA13, ZBTB32, S100A1, ATP1A2, HERPUD2, CNOT2, SLC19A2, HSPB6, MECOM, STK38L, TERT, TRAPPC6B, GSTM1, H2AZ2, ENY2, HNRNPA2B1, TCEA2, GOLPH3L, CFL2, SLA, ANLN, NUF2, FCRL1, GCK, SCIN, ZFAND2A, NR5A2, VAMP4, C5orf22, KRT23, LYPLA1, ARL4A, PRRX1, DAB2, LMNA, CWF19L2, AVIL, PCMTD1, RASSF8, TDRKH, TMEM64, WWP1, ZNF124, RNF115, CD46, PRUNE1, KCNN3, COX19, MLLT11, KRAS, WWOX, S100A13, UBE2V2, CRISPLD1, TNFSF4, SNAI2, TWIST1, MINDY1, SETDB1, DTL, DPYS, C5orf34, ICA1, MAF1, MSI2, MPC2, PKLR, TRIP13, RAD21, FSCN1, ZHX1, S100A4, IGFBP4, HOXA1, MYC, SFRP4, SRP54, THEM4, KRTCAP2, PHC3, SOX13, TRAM1, RECQL4, WIPI2, INHBA, NPY, RMDN1, ANKRD46, MBIP, RALA, CABLES1, ZC3H11A, SEC23A, SNAPIN, KLHL7, CPNE3, KDELR2, MRPS30, CHRM3, YWHAZ, TP63, CASQ1, LACTB2, EGFR, URGCP, ORMDL3, UAP1, ACOT1, GSDMD, GPR161, NAPRT, C19orf12, OSGIN2, GSDME, ZNF281, OS9, TMEM106B, FOXO3, CYP7B1, POGK, RPL30, IKBKB, ZFTRAF1, GGCT, DYRK2, PEX19, CIBAR1, GATAD2B, GRB7, SELENOP, CCNE2, PI4KB, JRK
Column: 41467_2018_4572_MOESM4_ESM.xlsx-Available_in_ORF_Collection-Unnamed_1
Caption: tissue lineages sustain orthologous genomic aberrations that can function as bona fide cancer driver events**1**  Supplementary Data 1

Genes (225): KRT23, NUF2, UBE2V2, TCEA2, MAPK6, SELENOP, RALA, E2F5, CHRM3, KRAS, GATAD2B, ZC3H11A, GNAS, ERBB2, APC, ZNF281, CTDSP2, IQGAP3, PKLR, WWP1, TMEM106B, BPNT2, GRB7, MYCL, GOLPH3L, MYC, GCK, CYP7B1, SYT11, FCRL1, ZFAND2A, CASQ1, TP63, PHC3, MLLT11, ZFTRAF1, TNFSF4, PIK3C2B, SEC62, HERPUD2, INSRR, C5orf22, SCIN, ACVR1B, SNAPIN, KLHL7, URGCP, FCGR2B, SOX13, LATS1, RNF115, THEM4, UGT2B17, PCMTD1, POGK, HOXA1, HNF4G, XCL2, DYRK2, CA13, MRPS30, RMDN1, CFL2, GSTM1, ADIPOR1, GGCT, KANK1, SLA, PRKD1, ANKRD46, OS9, MST1R, TMEM64, CCNE2, FGD4, RPL30, GPR161, SHC1, CDK13, LIX1L, PRKCI, TRAM1, ACP6, HNRNPA2B1, BUB1, WWOX, ZNF124, CABLES1, MSTO1, MPC2, GSDME, LASP1, PRODH2, FSCN1, ATP1A2, PDE4DIP, CPSF6, FOXO3, KCNN3, OSGIN2, MINDY1, NPY, PRKACB, ZBTB32, MEF2D, SLC35E3, TDRKH, HSPB6, DDR2, ZHX1, LYPLA1, TWIST1, TERT, OPRK1, SEC23A, CEBPD, ICA1, IKBKB, RASSF8, DAB2, CCNE1, CPNE3, EGFR, NTRK3, ARMC1, C5orf34, RB1, CDK12, MAP4K4, KRTCAP2, MAF1, STK38L, STK3, ASH1L, VAMP4, BMX, ANLN, RAD21, SLC19A2, COX19, ZNF704, NOTCH2, FBXW7, PTEN, ENY2, CD46, JRK, S100A13, CPT1A, ARL4A, GSDMD, RIPK3, SELENBP1, CDC42BPA, MAPK4, SRMS, MMP16, CWF19L2, CDKN2C, MSI2, S100A4, AVIL, CRISPLD1, SRP54, PEX19, CASK, SP4, ORMDL3, YWHAZ, NID1, S100A1, MAP2K6, WIPI2, PIK3CA, LACTB2, CNOT2, PDP1, PI4KB, RECQL4, CYTH3, ACOT1, AHCTF1, CBLB, C19orf12, CHEK1, SNAI2, LMNA, PTK2, SFRP4, RIPK4, EPDR1, FMOD, AKT3, ASPH, THRA, UAP1, PTPRB, NAPRT, TRIP13, CIBAR1, PRUNE1, PAK3, PRRX1, DPYS, SETDB1, H2AZ2, LATS2, RIT1, ETS1, SMAD4, PEAR1, PIAS3, MATN2, MYBL2, DECR1, MDM2, MBIP, TRAPPC6B, IGFBP4, MECOM, DTL, KDELR2, NR5A2, AURKA, INHBA
Column: 41467_2018_4572_MOESM4_ESM.xlsx-KRAS_vs_KRAS_p53-Unnamed_1; 41467_2018_4572_MOESM4_ESM.xlsx-Conservation_Analysis-Gene_Name
Caption: tissue lineages sustain orthologous genomic aberrations that can function as bona fide cancer driver events**1**  Supplementary Data 1

Genes (949): SNX2, TMEM120A, RAD51AP1, TGFA, SOX2, GRAMD2B, ARHGDIA, AADAC, DUT, RRAS2, DYNLT3, TK1, MND1, TGM2, STXBP2, MTIF2, DUSP14, TRIM6, PNPLA6, ACLY, DEGS1, TUBE1, MRPS10, BCL9L, THYN1, NIPSNAP2, ZC3H12A, OSBPL2, ANGPTL4, DYNLT2B, DUSP1, NDRG4, SPPL2A, LRRFIP2, RFC4, WDR45, SLC7A6, CASP4, HLA-F, ZRANB2, KLF6, ING3, PEA15, MAP1B, NDC80, GFOD1, PAN2, PMM2, RIDA, KLC3, KNTC1, SLC35A2, FLNB, SYTL1, CXXC5, NRBP2, SPDL1, HTRA1, CAPG, PAPSS2, FANCG, PHACTR3, MAOA, MLLT11, KRTAP2-1, MKKS, CEP55, ITGA5, MKLN1, HNRNPD, CHPF2, MRPL3, KRT5, ZYX, WBP2, DCUN1D4, CXCL14, EEF1E1, CDKN3, HBEGF, IMPA2, MCOLN1, FBXO11, MAL2, ACOX2, PEDS1-UBE2V1, INTS6, DNAJB1, RANBP1, UBAP2, RAB43, LETMD1, FUCA1, MTSS1, HLA-A, ATP6V0D1, TMEM40, HSPA8, LYRM7, SNRPN, ATP6V1E1, HS3ST2, RPL14, TNFSF9, INSIG1, CAV1, PTK2B, MARK2, TCF12, LFNG, RBBP8, DDX10, PHF19, MMP28, ADIPOR1, PKM, DDB1, INTS10, HMMR, DCUN1D3, SLC25A44, SLC35C1, MELTF, FDFT1, COL16A1, IL24, MICAL1, RPS29, FNBP1, RABAC1, GJB4, MMP9, LYPLA2, RAB11FIP5, ELOVL7, PSMG2, FNDC4, PDXP, CSRP1, DDRGK1, H2AC18, SLC35G2, UCHL5, MCUB, ZSWIM8, RTKN, CTDSP2, ARID5B, PCYOX1L, CXCL1, CA2, CEBPD, RNF4, PPL, ADRB2, TSKU, DHCR7, SKP2, NRIP3, WSB2, ANTXR2, RFC5, BAD, RIMS3, FAM50A, NAGK, ADAM19, ATF4, LACTB2, MRGPRX3, ANXA2, TM4SF19, SDCBP2, SUZ12, EXOSC4, PEMT, FLOT2, SERPINB2, BHLHE40, CYP4F11, CUTC, CERS2, HES4, HADH, PMAIP1, MGST3, ATOSB, IL1RAP, HEATR1, STXBP1, C2CD5, WLS, ADAMTS1, KLHL12, TUBAL3, NSMCE4A, SLC37A1, TRIML2, IL36G, EYA2, COMMD8, CITED2, CGGBP1, TFAM, RNF10, TP53I3, SRSF7, MT1G, UGCG, NBL1, CD55, AKR1B10, PCNP, PRSS8, LAMB3, LRP10, GMPS, TAGLN3, TNFRSF21, ATP5PB, GJB2, SELENOM, FDPS, CCL20, CXCL2, ACAT2, DBN1, TICAM1, CKAP2L, CD276, TAGLN2, SLC25A24, CDKN2A, MAP2K3, PIEZO1, SERPINB1, FBXO5, MSN, NACC2, TSC22D1, SH2D2A, TNIP1, DPH5, VIM, RASSF7, SLC61A1, NUDT6, EVA1A, NEK2, MDH1, CYB561D2, NAA38, CCNB2, CDK4, VPS26A, MALT1, GPSM2, IRF9, NUDCD2, NFKBIB, SLC31A2, DENND1A, IRF7, CTCFL, DLL1, RIPOR1, ARF4, PIK3R1, MVP, NT5DC2, RAB23, PLK4, IL1A, GPR87, MED30, MTO1, TOR1B, TOP2A, CEP44, PIGV, TAX1BP3, FASTKD5, PSME4, CTSH, ZBTB14, PAQR8, SRP9, H4C3, MYL6, CUX2, FSTL1, DYNLL1, ZGPAT, EHD1, TLCD3A, SDC4, HFE, TROAP, SFT2D2, ULBP2, CRTAP, VCP, SLC2A1, EPHA2, MACO1, HMGB3, TUBB3, MACROH2A2, CXCL8, GRINA, PLAU, FGFRL1, LDB2, P4HA2, ALG14, ZSWIM4, DYNLRB1, SAT1, VGLL4, FAT2, SLC16A3, ABCC3, PLXNA3, DDX50, TNFAIP3, FAM20C, TRNP1, CNTNAP2, SQSTM1, TPRG1L, CHRNB1, SACK1H, SAA1, EPRS1, UBXN8, TNNT1, ARPC1B, MTX3, MCM7, CENPT, G0S2, PIP5K1C, RPA3, WIPI1, IGFBP3, RUSC1, HSPA1A, VAMP3, RNASE7, BCCIP, MMP1, PINK1, PLOD2, YIPF3, SLC25A22, LDLR, BCL2L12, PPP1R18, PFKFB4, PRIM1, SELENOS, MRPS9, NFKB2, PPP4R4, EIF2S2, CENPH, CEMIP, CGB1, MVD, HPS6, GABARAPL1, CD59, MTREX, ZBED2, EIF4EBP2, CAPN2, ALDH3A1, RTN4, PRSS23, STC2, RABGGTB, BCL6, MRPS27, KRCC1, DUSP18, SDHAF3, NT5E, TM4SF1, ATP6V0E1, MXRA7, CHRNA1, UGT1A6, MCCC1, DPYSL3, SRBD1, SFXN3, TNFRSF10D, CFLAR, KRT34, MAGOH, TNFRSF10A, QSOX1, ZNF274, MARCKS, LIF, LGALS3, FBN2, MOAP1, MRPL1, CTSB, DDIT4, BCAP29, SLC7A8, CLIC4, PDGFB, SERBP1, PUDP, LAMC2, GJB5, ZNF146, PAFAH2, TLNRD1, H2BC12, CDCP1, MED4, GSTO1, GINS3, LZTR1, GDI1, ARL4A, H2BC21, HAUS1, XBP1, NUP54, MIF4GD, SMAD5, HYAL3, HSD11B1, MIX23, PRLR, LRRC1, SGK1, YWHAG, PAIP2, PRKCD, BTG1, JAG2, PSMG1, ARHGAP44, GNAI2, LDHB, VAT1, HSPD1, CCDC34, ANKRD37, RRAS, RFC1, CTSV, TCEAL9, RNASEH2B, PCCA, RPL22, NUP107, GNG10, LSM5, VEZF1, CCM2, TMEM98, LIPG, ZZZ3, PRICKLE1, RGS19, PLEKHO2, SEMA4B, FSTL3, SMC4, AP1M1, FOS, ANXA3, HNRNPH3, MGLL, SPHK1, DDX18, PIR, RAB38, ZFAND1, SAAL1, LYPD3, ATP5MK, MPO, PGAP6, NPC1, SPRR1B, LAMP2, LTB, GSTA4, ATG4A, ADM, ACTR1A, TMEM50A, KCNK6, LSR, POLR3B, YIPF1, HMGN2, NTAN1, GLRX, NEU1, PLEKHM1, ABLIM1, GPRC5A, ZBED5, KCNK1, LMNB2, RBCK1, HSPA1B, SPATA2L, FBXO22, STEAP3, CYTH2, CSF2, ASNS, NIPAL3, BLOC1S5, PRKDC, CLCF1, HCFC1R1, CERCAM, ANO1, ZFYVE1, KRT17, CEMIP2, PHF11, SLPI, POLM, DPH3, TRADD, IL1B, RTL8C, CDC25C, MTMR11, BRIX1, SYT15, ZWILCH, CLPP, SEC31A, TRA2B, STK10, MED31, RELB, ENC1, MMP13, KCTD10, EIF5, CBR4, RDX, IFI16, SAMD9, CSRNP1, EFNA1, AGR2, EIF3E, CLCC1, HSD17B1, TSPAN1, OSBP2, ISG20, MFGE8, SMTN, CDCA7, NUSAP1, TATDN1, TMPRSS11E, FKBP1A, CKAP5, ENO2, TRAPPC3, LHFPL2, RAPH1, HMOX1, STAU1, HNRNPR, FGFR3, OIP5, TUBB6, HMGB2, UBQLN3, CHEK2, UCK2, PIGK, MAP1LC3B, PEDS1, TNC, RNASEK, SULF2, CERK, TM7SF3, NSDHL, ULK1, PSMD2, ESM1, CSF3, ADARB1, TNFAIP1, SCPEP1, APOBEC3F, DR1, MSMO1, KYNU, TTPAL, CDC42EP2, HSDL2, INF2, PLD5, PPP1R15A, MIER2, HIF1A, TMEM217, NECAP2, MAP1S, CD151, PPP4R3B, SLC2A6, UBE2Z, CENPN, IL32, GFPT1, NACA, TIMP2, VAMP8, COQ10A, DDA1, SACK1D, CCDC120, HLA-B, ACSS2, ITGA10, S100A9, NOXO1, NDEL1, PRMT3, DTX2, SPARC, PAICS, IRAK2, CYTH1, DEK, MUTYH, ADNP, CD82, IL20RB, SMC3, GAK, CYB5R2, TMBIM1, ARGLU1, MARCKSL1, CDH1, OTUB2, SLC9A1, RAB11FIP1, RAB5B, TRPM4, FN1, BSDC1, CPXM1, MAPK8IP3, COQ10B, CNTNAP1, MIS12, SCG5, PTTG1IP, DUSP3, EIF4E2, PODXL, DEFB103B, AMY1B, NUDT9, PANX1, GSK3B, DUSP12, NUDT7, TSC22D2, HNRNPDL, CERS5, KYAT3, SPRYD3, UBE2C, CALU, BUB1, MAFF, RARA, ALDH7A1, RXYLT1, NCEH1, SPTBN1, GSN, ZCCHC9, LY96, IL23A, HSD17B2, SACK1A, PORCN, ALKBH6, CCDC25, DLGAP4, BTBD3, TENM4, ATF5, TJP2, BIVM, GJB3, TRAPPC1, SERPINB8, CCNE1, DAD1, SYK, DHRS7, CDC7, EIF4A2, NRP1, EFEMP1, TSC22D3, PCLAF, THAP11, FAM89B, PTHLH, APH1B, SF3B4, BZW2, GPR137B, PTAFR, NCF2, GGPS1, DTWD1, JUND, NUDT21, APBA3, EGR1, RFTN1, MTHFD2, KRT15, TP53INP2, RPL26L1, SPRY4, PTGS2, ITGA2, FCRLA, CHPF, ATP6V0C, ANGEL2, KIF22, KHDRBS3, RIC8A, S100A13, PSIP1, SNRPF, TMEM191B, POTEM, HSPA4, ZP3, HES1, SOX4, PIGY, GNL3, TPM1, NLRP3, DAP, GRPEL2, MAVS, DEFB103A, TRIM21, FEZ1, AGBL5, LMO4, INPP5D, CEBPG, PPARD, CWC27, EBPL, THOC6, PPIF, RUSC2, TP63, CCT8, SURF4, CDA, GSDMA, WDR37, KRT16, PIP4K2C, HAT1, KCTD11, PLRG1, KIF11, IFRD1, IMPDH2, CYB5R3, SLC35E1, PI3, WDR19, OGFR, NCOR2, LCP1, KCNN4, ZFP36, CDKN1B, FIG4, PMEPA1, SH3YL1, MAPRE3, HMGCL, EXT2, ZNF358, POFUT2, SNCA, FERMT1, CLIC3, TUFT1, CSE1L, HARS1, ACADM, TNS3, GCH1, MYO5C, CNOT7, TUBB2A, FXYD5, PSRC1, PPP1CC, SLC16A2, ST14, RAD51C, CATSPER2, ANKRD9, ECM1, CANT1, NIBAN1, NOTCH1, FAM89A, GTF2F2, CDR2L, CTXN1, RRM1, LRR1, ZNF385A, CLK3, IPO5, DDR1, KRT6B, CCDC22, LARS1, ZMAT5, NUCKS1, BMP2, HSPA14, RBBP9, EEF2KMT, MEF2D, SLCO2A1, COQ5, LMTK3, FLI1, CD63, PPIH, NUP37, ST3GAL1, ATP6V0A1, HLA-G, IRS1, CHST15, DNASE1L1, PANX2, CRBN, EMP3, RHOC, SNX5, PRDM8, MICA, TMEM45A, ISG15, NARS2, KRT14, GCLC, ZNF395, NFIB, ABR, PALLD, SLC2A3, DNAJB6, GRPEL1, PHGDH, SP3, ZDHHC9, LAMA3, YRDC, FOLR3, PTTG1, TTC32, TIMELESS, CRB3, TLN1, RBL2, VPS18, ENTPD7, COL18A1, ZNFX1, FXR2, RSL24D1, MBNL2, ASCC3, MICB, HNRNPA1L2, STX2, FANCD2, TRMT5, ARHGEF3, PHF23, MYADM, MSX1, CD9, BCLAF1, RAD21, MRPL11, HNRNPK, SFRP1, HPRT1, RAB2B, RGS17, CLCA2, ORC5, NUP133, PLAUR, PPP2R2B, CEACAM1, CDKN1A, HERPUD1, SH3BGRL3, TMEM132A, ORMDL2, ATP9A, PHRF1, PHLDA2, NFKBIA, CCNDBP1, CDC45, ATP2B4, THBS2, AP1B1
Column: 41467_2018_4572_MOESM6_ESM.xlsx-Sheet1-Unnamed_0
Caption: we leveraged a non-transformed, immortalized, human primary bronchial epithelial cell line (HBEC; hTert, CDK4, TP5**3**)  Supplementary Data 3

Paper: PMC6048166
